Paper: PMC7479288
Gene lists read by software from the paper's tables and supplementary files (Rummagene). Names were converted to human gene symbols, whatever the organism studied; row order is not kept.

Column: main.nxml--Gene_name
Caption: 14–83% and 64–100%, respectively, but only non-PSC controls have been included in these studies (**Table 1**)  DNA methylation biomarkers for detection of CCA14-3-3σALX4APCBCL2BLUCCD2CCD2, NPTX2, TFPI1CCND2, CDH13, GRIN2B, RUNX3, and TWIST1CDH1CDKN2A (p14)CDKN2A (p15)CDKN2A (p16)CDO1CDO1, CNRIP1, SEPT9, VIMCDO1, DCLK1, SFRP1, ZSCAN18CHFRCNRIP1COX2DAPKDAPK1DAPK1, CDKN2A (p14), ASCDCLK1DcR1DKK2DKK3DLEC1FHITGSTPGSTP1HIC1HOXA1HOXA9HOXAD9HOXD9HPP1IGF2ITGA4MGMTMHL1MINT1MINT12MINT2MINT25MINT31MINT32miR-373MLH1NEUROG1NPTX2OPCMLOPCML, HOXD9p73PCDH8ppENKPTENRAR-bRARB2RASSF1RASSF1ARBP1RIZ1RUNX3SEMA3BSEPT9SEPT9, SHOX2SFRP1SFRP2SHOX2SOCS3TFPI1THBS1TIG1TIMP3TMS1/ASCVIMZNF331ZSCAN18
Genes (48): DLEC1 CNRIP1 APBA1 MLH1 THBS1 BCL2 HOXD9 PRDM2 MGMT ZNF331 HOXA1 IGF2 RUNX3 PTEN NPTX2 GSTP1 CDO1 APC SOCS3 NEUROG1 SFRP2 SFRP1 ALX4 DKK3 TFPI PCDH8 SEPTIN9 HIC1 ITGA4 ARHGAP24 OPCML RASSF1 HOXA9 VIM DCLK1 SEMA3B ZMYND10 DAPK1 CDH1 ZSCAN18 TIMP3 DKK2 RBP1 CHFR FHIT SHOX2 MT-CO2 APBA2
